Paper: PMC12552132
Gene lists read by software from the paper's tables and supplementary files (Rummagene). Names were converted to human gene symbols, whatever the organism studied; row order is not kept.

Column: 42255_2025_1368_MOESM13_ESM.xlsx-Ext_Fig_8a-DLD1; 42255_2025_1368_MOESM13_ESM.xlsx-Ext_Fig_8a-HCT116
Genes (21): ACAT2, CYP51A1, DHCR24, DHCR7, EBP, FDFT1, FDPS, FNTA, GGPS1, HMGCR, HMGCS1, IDI1, LSS, MSMO1, MVD, MVK, NSDHL, PGGT1B, PMVK, SCD5, SQLE
